Gene lists read by software from the paper's tables and supplementary files (Rummagene). Names were converted to human gene symbols, whatever the organism studied; row order is not kept.

Genes (5): PPIA EIF4EBP1 RPL32 ACACA TRAF3IP2
Column: 41467_2024_48386_MOESM1_ESM.pdf-8-Primers_target_gene

Paper: PMC11094136
